Gene lists read by software from the paper's tables and supplementary files (Rummagene). Names were converted to human gene symbols, whatever the organism studied; row order is not kept.

Genes (8): ZNF385D, DUSP6, MAD1L1, ZPLD1, PPP2R5E, SBNO2, SAMD12, ARID5B
Column: IJC-158-1821-s001.pdf-0-Gene

Paper: PMC12875174
